Source: Rummagene, which extracts columns of genes from supplementary tables. Genes are given as human symbols even where the study used another organism, and not in the table's order.

Genes (110): ADGRA2, AMER1, ARHGAP35, BCL11A, BRD1, CARD11, CCDC6, CDH2, CDH20, CHD8, CHEK1, CYC1, CYLD, DAXX, E2F3, ECT2L, EPHA7, EPHB1, ETV1, ETV5, FADD, FANCD2, FANCE, FANCF, FANCG, FANCL, FAS, FAT1, FBXW7, FGF10, FGF14, FGF19, FGF23, FGF3, FGF4, FGF6, FGFR1, FGFR2, FGFR3, FGFR4, FH, FLCN, FLT1, FLT3, FLT4, FOLR2, FOXL2, FOXM1, FOXO1, FOXP1, FRS2, FUBP1, G6PD, GAB2, GABRA6, GART, GATA1, GATA2, GATA3, GATA4, GATA6, GLI1, GNA11, GNA13, GNAQ, GNAS, GRID1, GRIN2A, GRM3, GRM5, GSK3B, GSTP1, H3-3A, H3-5, HDAC10, HGF, HIF1A, HNF1A, HRAS, HSD3B1, HSP90AA1, ID1, IDH1, IDH2, IRS2, JAK1, KLF4, LMO1, MAP3K13, MAP3K14, MAPK9, MAX, MSH2, MSH6, NCOA3, NCOA4, NRAS, NSD1, PDGFRB, PHF12, POLQ, POU1F1, PTCH1, PTCH2, RET, RHBDF2, SDHA, SDHAF2, SMAD2, SMAD3
Column: EMMM-14-e14608-s001.docx-0-Table_EV4_Comprehensive_cancer_panel_gene_list
Caption: DNA isolated from tumor and a matched germline sample. Genes are listed in Table **EV4**  Table EV4  Click here for additional data file

Genes (110): ARFRP1, BARD1, BRCA2, CCDC6, CDH1, CDH2, CHD1L, CHD8, CUL2, CYC1, CYP3A5, DYRK1B, E2F3, EPHA6, EPHA7, ETS1, ETV1, EZH2, FADD, FBXW7, FGF23, FUBP1, G6PD, GRB7, GRID1, H3-3A, H3-5, HSP90AB1, ID1, IGF1, IGF1R, IGF2, IKBKE, IKZF1, IL2RA, IL7R, INHBA, INPP4B, INTS4, IRF2, IRF4, IRF7, IRS2, JAK1, JAK2, JAK3, JUN, KAT6A, KDM5A, KDM5C, KDM6A, KDR, KEAP1, KEL, KIT, KLF4, KLHL6, KMT2A, KMT2C, KNSTRN, KRAS, LRP1B, LYN, LZTR1, MAGI2, MAP2K1, MAP2K2, MAP2K4, MAP3K1, MAP3K12, MAP3K13, MAPK1, MAPK13, MAPK3, MAPK8IP1, MAPK9, MCL1, MDM2, MDM4, MED12, MEF2B, MEN1, MET, MGMT, MITF, MLH1, MPL, MRE11, MRPS28, MRPS31, MSH2, MSH6, MTOR, MUTYH, NCOA2, NCOA3, NR4A3, NRAS, PDGFRA, PDGFRB, PMS2, POLQ, PRX, PTCH1, REL, RET, SBDS, SDHAF2, SLX4, SMAD2
Column: EMMM-14-e14608-s001.docx-0-Table_EV4_Comprehensive_cancer_panel_gene_list_1
Caption: DNA isolated from tumor and a matched germline sample. Genes are listed in Table **EV4**  Table EV4  Click here for additional data file

Genes (111): ARAF, BAP1, BRCA1, CDC73, CDH1, CHD1, CHD1L, CTNNB1, CUL2, CYP3A5, DPYD, DYRK1B, EPHA5, EPHA6, ESR2, ETS1, EYS, EZH2, FBXO11, FBXW7, FOXP4, FUBP1, GRB2, GRB7, GUCY1A2, H3-3A, HSP90AA1, HSP90AB1, IGF1, IGF1R, IGF2, IKBKE, IKZF1, IL2RA, IL7R, INHBA, INPP4B, INSR, INTS4, IRF2, IRF4, IRF7, IRS2, JAK1, JAK2, JAK3, JUN, KAT6A, KDM5A, KDM5C, KDM6A, KDR, KEAP1, KEL, KIF5B, KIT, KLHL6, KMT2A, KMT2C, KNSTRN, KRAS, LIFR, LRP1B, LYN, LZTR1, MAGI2, MAP2K1, MAP2K2, MAP2K4, MAP3K1, MAP3K11, MAP3K12, MAPK1, MAPK13, MAPK3, MAPK8, MAPK8IP1, MCL1, MDM2, MDM4, MED12, MEF2B, MEN1, MET, MGMT, MITF, MLH1, MPL, MRE11, MRPL4, MRPS28, MRPS31, MSH2, MSH6, MTOR, MUTYH, NCOA2, NPM1, NR4A3, PDE4D, PDGFRA, PMS1, PMS2, PRMT5, PRX, REG4, REL, RUNX1, SBDS, SLIT2, SLX4
Column: EMMM-14-e14608-s001.docx-0-Table_EV4_Comprehensive_cancer_panel_gene_list_2
Caption: DNA isolated from tumor and a matched germline sample. Genes are listed in Table **EV4**  Table EV4  Click here for additional data file

Genes (112): AR, ARHGAP26, BAG4, BRAF, CDC6, CDC73, CEP57, CHD1, CTCF, CTNNB1, DPP6, DPYD, EPHA3, EPHA5, ESR1, ESR2, EXT2, EYS, FAT1, FBXO11, FOXO1, FOXP4, GRB2, GTF3C4, GUCY1A2, HSP90AA1, INPP4B, INSR, KIF5B, KMT2A, LGALS7, LIFR, MAP3K1, MAP3K11, MAPK7, MAPK8, MLH1, MRE11, MRPL4, MYB, MYC, MYCL, MYCN, MYD88, NBN, NF1, NF2, NFE2L2, NFKB1, NFKBIA, NKX2-1, NOTCH1, NOTCH2, NOTCH3, NPM1, NRAS, NSD1, NTRK1, NTRK2, NTRK3, NUP93, OGFR, PAK3, PALB2, PARP1, PAX5, PBRM1, PCDHGA1, PCM1, PDCD1LG2, PDE4D, PDGFRA, PDGFRB, PDK1, PGP, PGR, PIK3C2B, PIK3CA, PIK3CB, PIK3CG, PIK3R1, PIK3R2, PLCG2, PLK1, PML, PMS1, PMS2, PNP, POLA1, POLD1, POLE, PPP2R1A, PPP6C, PREX2, PRKAR1A, PRKCI, PRKDC, PRKG1, PRKN, PRMT5, PRSS8, PTCH1, PTEN, PTGS2, PTPN11, QKI, RECQL4, REG4, RSPO3, RUNX1, SKP2, SLIT2
Column: EMMM-14-e14608-s001.docx-0-Table_EV4_Comprehensive_cancer_panel_gene_list_3
Caption: DNA isolated from tumor and a matched germline sample. Genes are listed in Table **EV4**  Table EV4  Click here for additional data file

Genes (113): ADGRA2, APC, ARHGAP26, B4GALT3, BPTF, CD79B, CDC6, CDC73, CEBPA, CEP57, CSMD1, CTCF, DNMT3A, DPP6, EPCAM, EPHA3, ERG, ESR1, EXT2, FAS, FAT1, FOXL2, FOXO1, GSTP1, GTF3C4, HRAS, INHBA, INPP4B, KIAA1549, LETM2, LGALS7, MAP2K7, MAP3K1, MAPK10, MAPK7, MITF, MLH1, MRAS, MRE11, MYB, MYC, MYCL, MYCN, MYD88, NAV3, NBN, NF1, NF2, NFE2L2, NFKB1, NFKBIA, NKX2-1, NOTCH1, NOTCH2, NOTCH3, NOTCH4, NPM1, NRAS, NSD1, NTRK1, NTRK2, NTRK3, NUP93, OGFR, PAK3, PALB2, PARP1, PAX5, PBRM1, PCBP1, PCDHGA1, PCM1, PDCD1LG2, PDGFRA, PDGFRB, PDK1, PGP, PGR, PIK3C2B, PIK3CA, PIK3CB, PIK3CG, PIK3R1, PIK3R2, PLCG1, PLCG2, PLK1, PML, PMS2, PNP, POLA1, POLD1, POLE, PPP2R1A, PPP6C, PREX2, PRKAR1A, PRKCI, PRKDC, PRKG1, PRKN, PRSS8, PTCH1, PTEN, PTGS2, PTPN11, QKI, RBFOX1, RECQL4, RSPO2, RSPO3, SIRT3, SKP2
Column: EMMM-14-e14608-s001.docx-0-Table_EV4_Comprehensive_cancer_panel_gene_list_4
Caption: DNA isolated from tumor and a matched germline sample. Genes are listed in Table **EV4**  Table EV4  Click here for additional data file

Genes (113): ADGRA2, ANKS1B, B2M, BMPR1A, CD79A, CD79B, CDKN2C, CEBPA, CNOT9, CSF1R, CSMD1, DNMT1, DNMT3A, EP400, EPCAM, ERCC5, ERG, FANCM, FAS, FOXK2, FOXL2, GPC5, GSTM1, GSTP1, HPSE2, HRAS, ING5, INHBA, KEAP1, KIAA1549, LETM1, LETM2, MAP2K6, MAP2K7, MAPK1, MAPK10, MITF, MPL, MRAS, MYOC, NAV3, NOTCH3, NOTCH4, PALB2, PBX1, PCBP1, PIK3R3, PLCG1, PRKCG, PRKCI, RAB35, RAC1, RAD50, RAD51, RAF1, RANBP2, RARA, RASA2, RB1, RBFOX1, RBM10, RET, RHEB, RICTOR, RNF169, RNF43, ROS1, RPS27, RPTOR, RRM1, RRM2B, RSPO2, RUNX1, RUNX1T1, RXRB, SDHA, SDHB, SDHC, SDHD, SERPINB3, SETD2, SF3B1, SHH, SIN3A, SIRT3, SLIT2, SMAD2, SMAD3, SMAD4, SMARCA4, SMARCB1, SMO, SNCAIP, SNX31, SOCS1, SOX10, SOX2, SOX9, SPARC, SPEN, SPOP, SPTA1, SRC, STAG2, STAT3, STAT4, STK11, SUFU, SYK, TACC1, TAF1, TBX3, WHR1
Column: EMMM-14-e14608-s001.docx-0-Table_EV4_Comprehensive_cancer_panel_gene_list_5
Caption: DNA isolated from tumor and a matched germline sample. Genes are listed in Table **EV4**  Table EV4  Click here for additional data file

Genes (112): ALK, AXIN2, BLM, CCNE1, CD79A, CDKN2B, CDKN2C, CNOT9, CRLF2, CSF1R, DNM2, DNMT1, EP300, EP400, ERCC4, ERCC5, FANCL, FANCM, FOXA2, FOXK2, GPC3, GPC5, GSTM1, HOXA3, HPSE2, ING1, ING5, KDR, KEAP1, KTN1, LETM1, MAP2K5, MAP2K6, MAP4K4, MAPK1, MET, MPHOSPH8, MPL, MYO5B, MYOC, NOTCH2, NOTCH3, PAK6, PALB2, PBRM1, PBX1, PIK3R2, PIK3R3, PRKAR1A, PRKCG, RAB35, RAC1, RAD50, RAD51, RAF1, RANBP2, RARA, RASA2, RASSF1, RB1, RBM10, RET, RHEB, RICTOR, RNF169, RNF43, ROS1, RPS27, RPTOR, RRM1, RRM2B, RUNX1, RUNX1T1, RXRB, SDHA, SDHB, SDHC, SDHD, SERPINB3, SETD2, SF3B1, SHC1, SHH, SIN3A, SLIT2, SMAD2, SMAD3, SMAD4, SMARCA4, SMARCB1, SMO, SNCAIP, SNX31, SOCS1, SOX10, SOX2, SOX9, SPARC, SPEN, SPOP, SPTA1, SRC, STAG2, STAT3, STAT4, STK11, SUFU, SYK, TACC1, TAF1, TBX3, WHR1
Column: EMMM-14-e14608-s001.docx-0-Table_EV4_Comprehensive_cancer_panel_gene_list_6
Caption: DNA isolated from tumor and a matched germline sample. Genes are listed in Table **EV4**  Table EV4  Click here for additional data file

Genes (85): AKT3, AMER1, AXIN1, BIRC7, CCN6, CCND3, CCNE1, CDKN2A, CDKN2B, CNOT9, CRKL, CRLF2, DMP1, DNM2, EML4, EP300, ERCC3, ERCC4, FANCI, FANCL, FOXA1, FOXA2, GOPC, GPC3, HOOK3, HOXA3, IMMP2L, ING1, KDM6A, KDR, KRAS, KTN1, MAP2K4, MAP2K5, MAP4K3, MAP4K4, MEN1, MET, MPHOSPH8, MYO3A, MYO5B, NOTCH1, NOTCH2, PAK4, PAK6, PAX9, PBRM1, PIK3R1, PIK3R2, PRG4, PRKAR1A, RAB25, RAC1, RARA, RASSF1, RPTOR, SH2B3, SHC1, TERT, TET2, TGFBR2, TK1, TLE3, TMPRSS2, TNFRSF10A, TNFRSF10B, TNFRSF14, TOP1, TOP2A, TP53, TSC1, TSC2, TSHR, TUBB3, TYMS, U2AF1, VEGFA, VHL, WNT1, WT1, XPO1, ZBTB2, ZNF217, ZNF703, ZNRF3
Column: EMMM-14-e14608-s001.docx-0-Table_EV4_Comprehensive_cancer_panel_gene_list_7
Caption: DNA isolated from tumor and a matched germline sample. Genes are listed in Table **EV4**  Table EV4  Click here for additional data file

Genes (83): AKT2, AMER1, AURKB, BIRC2, CCN6, CCND2, CCND3, CDKN1C, CDKN2A, CRKL, DMD, DMP1, EML4, ERC1, ERCC2, ERCC3, FANCG, FANCI, FLT4, FOXA1, GOLGA5, GOPC, HNF1A, HOOK3, IL7R, IMMP2L, KDM5C, KDM6A, KMT2C, KRAS, MAP2K2, MAP2K4, MAP3K9, MAP4K3, MED29, MEN1, MYD88, MYO3A, NKX2-1, NOTCH1, PAK3, PAK4, PAX8, PAX9, PIK3CG, PIK3R1, PRF1, PRG4, RAB23, RAB25, RAF1, RARA, RPS6KB1, RPTOR, SFTPA1, SH2B3, TERT, TET2, TGFBR2, TK1, TLE3, TMPRSS2, TNFRSF10A, TNFRSF10B, TNFRSF14, TOP1, TOP2A, TP53, TSC1, TSC2, TSHR, TUBB3, TYMS, U2AF1, VEGFA, VHL, WNT1, WT1, XPO1, ZBTB2, ZNF217, ZNF703, ZNRF3
Column: EMMM-14-e14608-s001.docx-0-Table_EV4_Comprehensive_cancer_panel_gene_list_8
Caption: DNA isolated from tumor and a matched germline sample. Genes are listed in Table **EV4**  Table EV4  Click here for additional data file

Genes (109): AKT1, AURKA, CCND1, CCND2, CDKN1B, CDKN1C, CREBBP, DKK1, DMD, ELK3, ERC1, ERCC1, ERCC2, FANCF, FANCG, FAS, FLT3, FLT4, GNAS, GOLGA5, HMGA2, HNF1A, IL6ST, IL7R, KDM5A, KDM5C, KMT2C, KMT5C, MAP2K1, MAP2K2, MAP3K8, MAP3K9, MED13, MED29, MYCN, MYD88, NGFR, NKX2-1, PAK2, PAK3, PAX5, PAX8, PIK3CA, PIK3CG, PREX2, PRF1, PTTG1IP, RAB23, RAD51D, RAF1, RPS14, RPS6KB1, SF3B1, SFTPA1, SMO, SMYD3, SOCS1, SOX10, SOX17, SOX2, SOX9, SPOP, SRC, SRSF2, STAG2, STAT3, STK11, SUFU, TAF1, TBL1XR1, TBX22, TBX3, TDRD9, TERT, TET1, TET2, TFG, TGFBR2, TLR4, TMEM127, TMPRSS2, TNFAIP3, TNFRSF14, TOP1, TOP2A, TP53, TP63, TP73, TPM3, TPMT, TRAF2, TRAF7, TRIM24, TRIM27, TRIM28, TRIM33, TRRAP, TSC1, TSC2, TSHR, TSHZ2, TSHZ3, TUBD1, U2AF1, UBE3A, UGT1A1, USP9X, VDAC2, WHR1
Column: EMMM-14-e14608-s001.docx-0-Table_EV4_Comprehensive_cancer_panel_gene_list_9
Caption: DNA isolated from tumor and a matched germline sample. Genes are listed in Table **EV4**  Table EV4  Click here for additional data file

Genes (111): AJUBA, ATRX, BDH1, CCDC6, CCND1, CDKN1A, CDKN1B, COX18, CREBBP, DIS3L2, DKK1, ELF3, ELK3, ERBB4, ERCC1, FANCE, FANCF, FAS, FLT1, FLT3, GNAQ, GNAS, H3C2, HMGA2, HNF1A, IKZF2, IL6ST, KDM4C, KDM5A, KMT5C, MAP2K1, MAP3K7, MAP3K8, MED12L, MED13, MYCL, MYCN, NFE2L3, NGFR, PAK1, PAK2, PARP10, PAX5, PIK3C3, PIK3CA, PRELID1, PREX2, PTPRN2, PTTG1IP, RAD51C, RAD51D, RPL5, RPS14, SETD3, SF3B1, SMNDC1, SMO, SMYD3, SOCS1, SOX10, SOX17, SOX2, SOX9, SPOP, SRC, SRSF2, STAG2, STAT3, STK11, SUFU, TAF1, TBL1XR1, TBX22, TBX3, TDRD9, TERT, TET1, TET2, TFG, TGFBR2, TLR4, TMEM127, TMPRSS2, TNFAIP3, TNFRSF14, TOP1, TOP2A, TP53, TP63, TP73, TPM3, TPMT, TRAF2, TRAF7, TRIM24, TRIM27, TRIM28, TRIM33, TRRAP, TSC1, TSC2, TSHR, TSHZ2, TSHZ3, TUBD1, U2AF1, UBE3A, UGT1A1, USP9X, VDAC2, WHR1
Column: EMMM-14-e14608-s001.docx-0-Table_EV4_Comprehensive_cancer_panel_gene_list_10
Caption: DNA isolated from tumor and a matched germline sample. Genes are listed in Table **EV4**  Table EV4  Click here for additional data file

Genes (79): AIP, AMER1, ATR, BCORL1, CADM2, CBX8, CCDC6, CDK8, CDKN1A, COX18, DICER1, DIS3L2, EIF5A2, ELF3, ERBB3, ERBB4, FANCD2, FANCE, FLCN, FLT1, GNA11, GNAQ, H2BC5, H3C2, IKZF1, IKZF2, KDM2A, KDM4C, KDR, KLF6, MAFA, MAP3K6, MAP3K7, MED12, MED12L, MYC, MYCL, NFE2L2, NFE2L3, NSD3, PAF1, PAK1, PARP10, PATZ1, PHRF1, PIK3C3, PRDM9, PRELID1, PRKN, PTPRD, PTPRN2, RAD51, RAD51C, RPL22, RPL5, SETD2, SETD3, SMC3, SMNDC1, VEGFA, VEZF1, VHL, WNT10A, WRN, WSB1, WT1, WWOX, XPA, XPC, XPO1, XRCC1, YAP1, YWHAB, YWHAQ, YWHAZ, ZMYND11, ZNF132, ZNF217, ZRSR2
Column: EMMM-14-e14608-s001.docx-0-Table_EV4_Comprehensive_cancer_panel_gene_list_11
Caption: DNA isolated from tumor and a matched germline sample. Genes are listed in Table **EV4**  Table EV4  Click here for additional data file

Genes (81): AGBL4, AMER1, ATM, BCOR, CBLC, CBX8, CDK6, CDK8, COL22A1, CYP3A4, DDX3X, DICER1, EIF4A2, EIF5A2, ERBB2, ERBB3, FANCC, FANCD2, FHIT, FLCN, FLT1, GATA6, GNA11, H1-2, H2BC5, IKBKE, IKZF1, KAT6B, KDM2A, KDR, KLF6, MAFA, MAP3K5, MAP3K6, MECOM, MED12, MYB, MYC, NF2, NFE2L2, NSD3, OR5L1, PAF1, PATZ1, PHOX2B, PHRF1, PRDM1, PRDM9, PRKN, PTPN11, PTPRD, RAD50, RAD51, ROS1, RPL22, SETBP1, SETD2, SMAD4, SMC1A, SMC3, VEGFA, VEZF1, VHL, WDCP, WNT10A, WRN, WSB1, WT1, WWOX, XPA, XPC, XPO1, XRCC1, YAP1, YWHAB, YWHAQ, YWHAZ, ZMYND11, ZNF132, ZNF217, ZRSR2
Column: EMMM-14-e14608-s001.docx-0-Table_EV4_Comprehensive_cancer_panel_gene_list_12
Caption: DNA isolated from tumor and a matched germline sample. Genes are listed in Table **EV4**  Table EV4  Click here for additional data file

Genes (110): ABL1, ABL2, ACVR1B, ACVR2A, ADA, AKT1, AKT2, AKT3, ALK, APC, AR, ARAF, AREG, ARFRP1, ARID1A, ARID1B, ARID2, ASXL1, ATM, ATR, ATRX, AURKA, AURKB, AXIN1, AXL, BAP1, BARD1, BCL2, BCL2L1, BCL2L2, BCL6, BCOR, BCORL1, BCR, BDNF, BIRC5, BLM, BRAF, BRCA1, BRCA2, BRD4, BRIP1, BTG1, BTK, CARD11, CASP8, CBFB, CBL, CBLB, CBLC, CCND1, CCND2, CCND3, CCNE1, CD19, CD274, CD33, CD52, CD79A, CD79B, CDK4, CDK6, CNTN4, COL22A1, CYP2D6, CYP3A4, DDX11, DDX3X, EHF, EIF4A2, EMSY, EPAS1, ERAL1, ERBB2, FANCB, FANCC, FH, FHIT, GATA3, GATA6, H1-2, IKBKB, IKBKE, KAT6A, KAT6B, MACROD2, MAP3K5, MDM4, MECOM, MUTYH, MYB, NF1, NF2, OR5L1, PHLPP2, PHOX2B, PPP2R2A, PRDM1, PTP4A3, PTPN11, RAD21, RAD50, ROBO2, ROS1, SDHD, SETBP1, SMAD4, SMARCB1, SMC1A, TENM2
Column: EMMM-14-e14608-s001.docx-0-Table_EV4_Comprehensive_cancer_panel_gene_list_13
Caption: DNA isolated from tumor and a matched germline sample. Genes are listed in Table **EV4**  Table EV4  Click here for additional data file

Genes (111): ABL1, ABL2, ACVR1B, ADA, AKT1, AKT2, AKT3, ALK, APC, AR, ARAF, AREG, ARFRP1, ARID1A, ARID1B, ARID2, ARID5B, ASXL1, ATM, ATR, ATRX, AURKA, AURKB, AXIN1, AXL, BAP1, BARD1, BCL2, BCL2L1, BCL2L2, BCL6, BCOR, BCORL1, BCR, BDNF, BIRC5, BLM, BRAF, BRCA1, BRCA2, BRD4, BRIP1, BTG1, BTK, BUB1B, CARD11, CASP8, CBFB, CBL, CBLB, CCND1, CCND2, CCND3, CCNE1, CD19, CD274, CD33, CD52, CD79A, CD79B, CDK12, CDK4, CKS1B, CNTN4, CYP2C8, CYP2D6, DDR2, DDX11, EGR3, EHF, EMSY, EPAS1, EPPK1, ERAL1, EXT1, FANCA, FANCB, FGFR4, FH, GATA2, GATA3, HIF1A, IGF2R, IKBKB, JUN, KAT6A, LTK, MACROD2, MAP3K4, MAP3K5, MDM2, MDM4, MTOR, MUTYH, NEGR1, NF1, NTRK3, PHGDH, PHLPP2, PPP2R1A, PPP2R2A, PTP4A1, PTP4A3, RAD21, ROBO1, ROBO2, SDHC, SDHD, SMARCA4, SMARCB1, TENM2
Column: EMMM-14-e14608-s001.docx-0-Table_EV4_Comprehensive_cancer_panel_gene_list_14
Caption: DNA isolated from tumor and a matched germline sample. Genes are listed in Table **EV4**  Table EV4  Click here for additional data file

Genes (109): ABL2, ARID2, BCL2L1, BRIP1, CBFB, CBL, CDC73, CDH1, CDH6, CDK12, CDK4, CDK6, CDK8, CDKN1A, CDKN1B, CDKN2A, CDKN2B, CDKN2C, CEBPA, CHD2, CHD4, CHEK1, CHEK2, CIC, CKS1B, CRABP2, CREBBP, CRKL, CRLF2, CSF1R, CTCF, CTNNA1, CTNNB1, CUL3, CYLD, CYP2C19, CYP2C8, DAXX, DCK, DDB2, DDR2, DDX3X, DICER1, DNMT3A, DOT1L, EGFR, EGR3, EIF1AX, EP300, EPHA3, EPHA5, EPHA7, EPHB1, EPHB6, EPPK1, ERBB2, ERBB3, ERBB4, ERCC1, ERCC2, EREG, ERG, ERRFI1, ESR1, ETV1, ETV4, ETV5, ETV6, EWSR1, EXT1, EZH2, FABP5, FANCA, FANCC, FGFR3, FGFR4, GATA1, GATA2, HGF, HIF1A, IGF1R, IGF2R, JAK3, JUN, LRRK2, LTK, MAP3K3, MAP3K4, MCL1, MDM2, MTDH, MTOR, NEDD9, NEGR1, NTRK2, NTRK3, PHF6, PHGDH, PPM1D, PPP2R1A, PTK6, PTP4A1, RNF43, ROBO1, SDHB, SDHC, SMARCA2, SMARCA4, TENT5C
Column: EMMM-14-e14608-s001.docx-0-Table_EV4_Comprehensive_cancer_panel_gene_list_15
Caption: DNA isolated from tumor and a matched germline sample. Genes are listed in Table **EV4**  Table EV4  Click here for additional data file

Genes (111): ABL1, ARID1B, BCL2A1, BRD4, CASP8, CBFB, CCSER1, CDC73, CDH1, CDH5, CDH6, CDK12, CDK4, CDK6, CDK8, CDKN1A, CDKN1B, CDKN2A, CDKN2B, CDKN2C, CEBPA, CHD2, CHD4, CHEK1, CHEK2, CIC, CRABP2, CREBBP, CRKL, CRLF2, CSF1R, CTCF, CTNNA1, CTNNB1, CUL3, CYLD, CYP1B1, CYP2C19, DAXX, DCK, DCUN1D1, DDB2, DDR2, DDX3X, DICER1, DNMT3A, DOT1L, EEF1A2, EGFR, EIF1AX, EP300, EPHA3, EPHA5, EPHA7, EPHB1, EPHB4, EPHB6, ERBB2, ERBB3, ERBB4, ERCC1, ERCC2, EREG, ERG, ERRFI1, ESR1, ETV1, ETV4, ETV5, ETV6, EWSR1, EZH2, FABP5, FANCA, FANCC, FGFR2, FGFR3, GABRG1, GATA1, GRM3, HDAC2, HGF, IDH2, IGF1R, JAK2, JAK3, LRP1B, LRRK2, MAP3K2, MAP3K3, MC1R, MCL1, MST1, MTDH, NCOR1, NEDD9, NTRK1, NTRK2, PHF3, PHF6, POU5F1, PPM1D, PTEN, PTK6, RICTOR, RNF43, SDHAF2, SDHB, SMAD4, SMARCA2, TENT5C
Column: EMMM-14-e14608-s001.docx-0-Table_EV4_Comprehensive_cancer_panel_gene_list_16
Caption: DNA isolated from tumor and a matched germline sample. Genes are listed in Table **EV4**  Table EV4  Click here for additional data file

Genes (109): ADGRA2, AMER1, ARID1A, BCL2, BRD3, CARD11, CASP8, CCSER1, CDH20, CDH5, CHEK1, CHEK2, CYLD, CYP1B1, DAXX, DCUN1D1, ECT2L, EEF1A2, EPHB1, EPHB4, ETV5, ETV6, FANCD2, FANCE, FANCF, FANCG, FANCL, FAS, FAT1, FBXW7, FGF10, FGF14, FGF19, FGF23, FGF3, FGF4, FGF6, FGFR1, FGFR2, FGFR3, FGFR4, FH, FLCN, FLT1, FLT3, FLT4, FOLR2, FOXL2, FOXM1, FOXO1, FOXP1, FRS2, FUBP1, GAB2, GABRA6, GABRG1, GART, GATA1, GATA2, GATA3, GATA4, GATA6, GLI1, GNA11, GNA13, GNAQ, GNAS, GRIN2A, GRM3, GRM5, GSK3B, GSTP1, H3-3A, HDAC10, HDAC2, HGF, HIF1A, HNF1A, HRAS, HSD3B1, HSP90AA1, IDH1, IDH2, JAK1, JAK2, LMO1, LRP1B, MAP3K14, MAP3K2, MAX, MC1R, MSH6, MST1, NCOA4, NCOR1, NSD1, NTRK1, PHF12, PHF3, POU1F1, POU5F1, PTCH2, PTEN, RHBDF2, RICTOR, SDHA, SDHAF2, SMAD3, SMAD4
Column: EMMM-14-e14608-s001.docx-0-CCPv1
Caption: DNA isolated from tumor and a matched germline sample. Genes are listed in Table **EV4**  Table EV4  Click here for additional data file

Paper: PMC8988207
